Paper: PMC12195666
Source: Rummagene, which extracts columns of genes from supplementary tables. Genes are given as human symbols even where the study used another organism, and not in the table's order.

Column: pharmaceuticals-18-00896.nxml-Table_2-Target_Gene
Genes (10): AKT1, BCL2, EGFR, HIF1A, HSP90AA1, IL6, PTGS2, SRC, STAT3, TNF
